Paper: PMC5223305 (part 2 of 2)
Source: Rummagene, which extracts columns of genes from supplementary tables. Genes are given as human symbols even where the study used another organism, and not in the table's order.

Column: 12864_2016_3385_MOESM6_ESM.xlsx-Sheet1-Unnamed_1
Genes (244): ABR, ACTR3B, ADCY9, AGFG1, AHCYL1, AMOTL2, ANO5, APLP2, APOBEC3F, AQP8, AR, ARHGAP36, ARHGDIB, ARID5B, ARMH4, ARRB1, ATAD1, ATG16L1, ATL1, ATP1A1, ATP6AP1, AXDND1, BACE2, BACH1, BAHD1, BCAR1, BEND6, BZW1, C18orf63, CALD1, CAPN1, CAPN5, CBX2, CCDC126, CDH2, CDK14, CDK7, CENPN, CEP44, CEP78, CHD1L, COQ8A, CPE, CPT1A, CRIM1, CTDSP1, CTNND1, CTTN, CUEDC2, CYP26B1, DAG1, DCAF13, DDAH1, DES, DIMT1, DNAJB4, DOCK6, DPY19L2, DPYSL2, ECHDC3, EFCAB3, EFNA1, EPAS1, EPB41, EPHX2, ETFBKMT, EXOC5, F2R, FAABTP, FADS1, FBXL13, FBXL5, FCGR1A, FGB, FKBP15, FNBP1, FOXO3, FUCA2, FXR1, G2E3, GADD45B, GAPDH, GATA4, GCDH, GGCX, GLG1, GNB1, GRHPR, GSTT1, HACL2, HCFC2, HEPACAM, HP1BP3, HSDL2, IFNGR2, IGF2, IL18R1, INO80B, INPP5F, INPPL1, INSR, IRAK1BP1, KDM4A, KDSR, KIAA0408, KIF1C, KLHL24, KYAT1, LAMA1, LAMC1, LCOR, LDB1, LDHA, LRP2, LTF, MAEL, MAGI1, MAPK15, MCAM, MELK, METAP1, METTL17, MGARP, MGAT5, MND1, MOB1B, MOB3B, MOCS1, MPP1, MTREX, MTRF1, MYEF2, MYH11, MYO1D, MYOF, NAA10, NAGK, NCBP1, NCOA3, NCSTN, NDC80, NDRG1, NECTIN2, NEDD9, NEO1, NIBAN1, NUS1, OCRL, ORAI3, ORC3, PABPC4, PATJ, PBK, PBX2, PCSK7, PDGFRA, PEX13, PEX3, PFKL, PHLDB3, PHTF1, PIGS, PKN1, PLCB4, PLD2, PLXNB2, PMS2, PRR14L, PSAP, PTEN, PTPN13, PTPRG, PTPRM, PTPRS, RAB11FIP3, RALGAPA2, RARS2, RBM44, RBM46, REEP1, RETREG1, RIOK2, RWDD4, RXRB, SANBR, SCFD1, SCRN1, SEC61A1, SEMA4D, SERINC5, SETBP1, SHOC2, SKI, SLC22A17, SLC29A1, SLC38A10, SLFN14, SMARCD3, SMCO2, SORL1, SPACA1, SRCAP, SRP54, ST3GAL5, STARD3, STARD6, STAT3, STK10, STK17A, SZT2, TAF1B, TAPBP, TBL1Y, TENT4A, TGFBR3, TIMP3, TJP2, TMBIM1, TMEM225, TMX1, TOP2A, TPP1, TPRKB, TRAF7, TSGA10, TUBB, TXNDC11, UBE2B, VGLL1, VPS13A, VWA5A, WDR41, WNT5A, WWC3, XG, YEATS4, YWHAB, ZBTB7B, ZC3H11D, ZDHHC7, ZNF333, ZNF385D, ZNF420, ZPBP
